Paper: PMC6918647
Source: Rummagene, which extracts columns of genes from supplementary tables. Genes are given as human symbols even where the study used another organism, and not in the table's order.

Column: 40104_2019_404_MOESM1_ESM.xlsx-Differentially_expressed_genes-Unnamed_2
Caption: A total of 3065 differentially expressed genes in the KET vs. OVE (Additional file **1**)  Additional file 1. Differentially expressed genes (DEG), overall summary of the bioinformatics analysis using the Dynamic Impact Approach (DIA), and individual categories and subcategories affected by the DEG in cows developing ketosis postpartum
Genes (1573): MSTO1, SRPRA, TRA2A, EXOSC3, TBK1, ACTR6, ZDHHC9, SLC30A6, PDK2, MAP3K20, TFCP2, SLC41A2, GATM, NUDT7, FUNDC1, DIAPH3, SRSF1, CD83, CWC15, H3-3A, SRSF3, ADK, PLEKHA3, PRKACA, CCSER1, ASCL2, MAP10, IMPACT, SCAF4, HMGN2, ACACB, IGFBP4, PRDX6, BPTF, CCDC126, RSL24D1, RPL4, RPS25, MTMR4, CMTM6, RPL10A, VMA21, PNRC2, EZH2, SREK1IP1, SPATA17, ARHGAP29, AKT3, XTBD1, KY, TXNDC15, TUBA8, RPL35, TMED9, TM7SF3, HOXC11, GNPAT, CLEC12A, PPIP5K2, TIMM44, IRX6, ACMSD, ATP5IF1, PPA1, HIBCH, ERICH1, WDR86, RPRD1A, ATP5PO, PSMB3, AGAP3, PBRM1, CCDC85C, POLR2B, SMAD1, NUCKS1, UGT8, PKP4, NUDT5, PLS3, NAPB, SNRNP27, SLC30A5, ABCF1, HSPB8, SRSF11, GIGYF1, LGALS3, UBC, QRICH1, SUGP2, CSE1L, TMEM70, SORBS1, FAT1, ATXN3, CHERP, SETD5, DEFB1, PIGF, KLHL13, PARP8, BDH2, COQ2, ZDHHC13, MRPL30, PXMP4, POLR3A, MSR1, TARBP1, PLXNB2, MTF2, KRAS, P4HB, RAVER2, TOMM70, SNRPN, CHSY1, RPS3A, RPL22, VCP, CRP, CYB5R3, RPL30, ECSCR, RPL9, PDHB, TPM3, RPL15, SIAH1, ERP44, ANKH, ACR, MED4, CALCOCO2, SLCO1A2, NARS2, TMEM131L, RAB35, KBTBD6, ACVR2A, EPB41L5, PNPT1, YEATS2, IER2, ADORA1, AHCY, TUBGCP3, COX6A1, GPR63, POSTN, PTGR1, COX7A2L, NSUN5, HACD1, ZNF292, KRCC1, SGCB, FAM174A, RUFY2, FAM13C, RNF122, TRMT1L, CCDC66, RRAS2, NUP188, MTFR1L, MYH7, INO80C, RBP1, IL1RN, RNF6, DAD1, FN3KRP, SIX1, PMPCB, CCDC34, ACAA1, LSR, IFT38, OLA1, LHX4, MYRIP, POT1, SSBP1, AASDHPPT, SHTN1, OPTN, CALR, ATRX, LMO7, HMMR, TRIM37, SEC61B, ABCA3, HERC3, XPA, HMGB2, CREBZF, RPF2, AZGP1, SF3B6, FNBP1L, CSDE1, SSR2, TPP2, AADAC, ITPR1, NOSTRIN, IZUMO4, ANO3, RPSA, NIPBL, XPOT, SPTSSA, IFI27L2, CYP7B1, DZIP3, UFC1, CREB3L4, GUSB, ASTE1, ATP5PD, SLC39A14, RPL37A, ABCA4, LIN7C, MPC2, RCN1, PALS1, MMP15, RBFOX1, ACAA2, RPL17, MACO1, MVK, UPF2, GPKOW, ALYREF, TMPO, ADAM10, EIF1AX, PITRM1, SEC62, CD47, TRIB2, MT4, PGGT1B, KTN1, HERPUD2, IL1R1, TTC14, HSD17B12, TMED10, CTNNBIP1, ADSL, NME2, GLB1, RBM25, DYRK1A, CDC27, SYMPK, API5, ILDR2, PRAF2, ADGRF5, PGRMC1, CREB3L2, GLG1, SLC22A8, SNRPF, CLK1, PGF, RBM28, KYAT1, MTO1, GNG10, PACS1, MAP3K13, PTTG1, NAA35, SHE, TLE5, SPOP, RPL10, CRTC2, CCL17, ADRA1B, PMS1, SNRPD3, TPR, HDGF, ASNSD1, COX5B, HSD17B13, MIPEP, MRPL16, ZNHIT6, RPL37, LRRCC1, OSGIN1, TMEM25, HNRNPF, GATA5, PPIP5K1, ACAT2, GLRX2, ID3, IKBIP, CASP9, C3AR1, ZNF410, DARS2, KRT8, PFDN5, HS3ST1, YWHAE, HEPH, CCT5, CLCA2, RBFOX3, ARL6IP1, DHX29, RNPC3, OSTC, ZBTB33, PIGR, UGCG, POLR3G, ACACA, CDC26, DENND4A, PCDHB2, TXNDC17, HESX1, SFT2D1, DIS3, AUP1, PHF5A, HIBADH, ASB8, CUL4B, CINP, RSRC1, PARP1, BNIP3L, TMEM51, ADRA1A, PI4K2B, LSM10, MGA, RPS29, BTK, NRBF2, TMEM120B, RCN2, ZNF22, PLEKHF1, BAMBI, SNX2, GSTCD, SP140, TMCC3, TUBA1B, HNRNPM, SRSF4, NSA2, DDX5, KIAA1143, TFG, AHCTF1, ZMYM5, RPL36, RPS8, TOMM20, CISD1, CUX2, RPA2, ALG5, EPHB1, DDX6, RAB3C, CPO, FABP1, WNK1, CAPN2, PPIH, KIAA1217, RPL34, DOLK, CD164L2, SVIL, SEC61G, CYP4F3, RNF11, TRUB2, FBXL5, TOMM5, SLC39A10, RALGDS, SKP2, H1-3, CTTN, A2M, TKT, ACTN1, CCDC77, PSAT1, TESC, IVL, XK, PPIC, PDE4DIP, PABIR2, TEX30, TRIM34, FYTTD1, ADARB2, PLEKHG1, KCTD9, RPS18, F13B, MRPS31, SFN, CUTC, SLCO1B3, ATAD5, DROSHA, PRRC2A, NUP107, BSDC1, HEYL, AKT1S1, ADGRA3, TALDO1, CTSV, VPS26A, TMC6, FGF12, SNX1, CXCL16, KEAP1, SMC4, PARP16, RAB12, MPZL1, FNDC5, BZW2, MARK1, CLSTN3, DPM1, TTC32, LGALS2, TRMT13, CHMP5, SOAT2, ANK3, ZNF207, RCAN1, EVI2A, NFE2L1, CCNQ, FCF1, DHRS7, SEPHS2, KGD4, MAT1A, UBE2A, TUBA1A, TSEN15, DNASE1L3, SAR1A, XXYLT1, PCCA, RTN4, AP2A2, CNIH4, FUBP3, WDR53, BTBD1, MBIP, ANKRD12, SLC39A1, TIPIN, LRRC49, IL13RA1, STRN3, DENND10, OXR1, SNX14, TSC1, RPS27, LGR4, GATAD2A, PBK, ZFP36L1, TBC1D12, TAOK3, PDCD6IP, S100A2, RALA, NKX2-1, HSPD1, INSL5, ZMYM2, CANX, AFAP1L1, CMBL, PSIP1, PCBP3, NGLY1, MRPS22, GRSF1, CCL2, PRELID3B, FBXL2, RYK, OAF, LSM3, ENDOG, APOF, LPCAT1, CYP1A2, CCDC88C, FBXL4, DUT, NCK2, ATP6V1A, TNMD, MXI1, LINS1, CDK7, HIF1A, AHCYL1, PTEN, TRAF5, ARCN1, CPEB3, RWDD1, RERGL, SNRPB2, PLA1A, PPP1R12A, RBM39, BTF3, KBTBD2, RPS26, TTC21B, SKIC3, LBH, CDK5RAP1, HNRNPH1, TM9SF3, TOM1L1, SORBS2, PEX12, TAX1BP1, ARSK, SAP18, S100A10, PRNP, FRMD4A, SATB1, TDP2, SRI, DAP, SDC2, VAPB, RPS4Y1, FOXN2, RASSF5, CLINT1, ZNF461, BTC, PRRC2C, KRT9, RBBP8, RPA3, MPZL2, KIF20B, AFAP1L2, PEBP1, ODC1, GSTA2, CNOT4, ERP29, NHERF1, LMNB1, ALDH5A1, CCN2, FAM162A, ACVR2B, PGAM1, ANKRD26, MARF1, PSME3, PCDH17, FBXL12, VRK2, IBTK, NOSIP, CLDND1, SMC3, TXN, NME1, ACTN4, ACYP2, OSTF1, IQGAP3, CLSTN1, ZC3H11A, WWC2, KCTD6, PNN, ZBTB44, ADA, URI1, MARVELD1, RNF186, ATAD1, TLR5, RPL31, GOLGA2, PRPF39, CA5A, HOXA13, PIGW, TSC22D3, NDUFS3, NDUFS4, LRATD2, SECTM1, ACTR3, FNDC3B, HECTD3, JAG1, TM9SF1, CXCL9, RAG2, NABP2, SERTAD4, TIMM8A, SAT1, TPST1, IL22, SLC22A9, NADK2, WDR26, UQCRB, SNX6, MORN2, RAB21, WASL, HSPA5, CRLS1, RPL38, DYNLT3, TMEM209, ATP5MG, SNRPG, KATNA1, TM4SF1, CHID1, MAK16, PARK7, DOCK7, BNIPL, ATG16L1, RPS10, CYP4V2, NPY1R, ETAA1, GPBP1L1, UGT2B4, AFM, NCOR1, NLN, UBE2O, DPH5, MAPK1IP1L, RSRC2, RRM2B, ACOT11, CHN2, NAA30, H2AZ1, SFPQ, MRPL32, CD2AP, LIPT1, DDX39B, CA3, WDR89, RPL27A, BAG4, POLE2, NASP, ZMYND11, TOB2, MBD1, MAT2B, ITIH4, EIF3J, MOCS2, KANK2, PLA2G4F, POU2F1, MED12, EMC2, HPS3, ATG14, DDIT3, ABAT, YY1, SPEN, BRI3, SEC11C, TXNDC9, CDKN1B, RBX1, LZTFL1, DDX55, AKTIP, NTNG2, JAKMIP2, DEPDC7, CYTH1, BLVRB, ZC3H4, RPL21, SLC71A1, SUMF1, HINT1, PTPN5, RPL26L1, ACP1, TFB2M, UPF3B, DEK, ZC3H15, MARVELD2, USP33, PDE4A, TMOD3, PSMA4, ACKR1, ZBTB1, SLC25A16, MRPL47, NSMCE4A, STK32A, GTF2B, NEK4, ATP5MK, TSPYL1, ARL2BP, HNRNPDL, LETMD1, KIF21A, HSP90B1, TMEM220, SIRT1, NET1, HTR4, UGT2B10, ARF5, PFDN4, ZNF326, YIPF5, FBXO3, MRPS18C, RPL12, LACTB, FBXW7, COMMD10, SLC35E3, VPS29, RNF213, ALDH8A1, BTF3L4, AP1G1, PRM2, COX6B1, PWP1, RBFOX2, RNF128, SYPL1, HSF2, RPL39, SGMS1, LRP1B, POGZ, AZIN1, COMMD7, TAGLN, HEY1, MPHOSPH8, PDIA4, PIN4, DENR, DPAGT1, YBX3, ACADM, ZBED5, ACOT13, UNC50, HACE1, SLC43A1, TJP2, YPEL5, VEZF1, SREK1, NDUFA1, ROBO4, HNRNPUL2, BBS4, DBT, CRTAM, RMDN2, RETREG2, ADRB2, BCAP29, ERBIN, CLCC1, BNIP3, TLR7, ADAMTS1, TMEM167B, STX16, CCDC88A, MT-ATP6, HEBP1, HGD, CPEB4, LZIC, ACO2, MPDZ, GALNT9, FILIP1L, DCXR, ZCCHC8, RBP5, OPA1, UST, SLX1A, GDI2, RAP2C, SRSF7, MAP4K3, EIF1, FST, DAB2, HES2, HDGFL1, PDCD5, ST13, MBNL2, BRCC3, RHBDD1, MAP7, OGFOD1, EFNA5, HAT1, TRIM2, CRIM1, ST3GAL6, NBEAL1, TCAF1, PDIA3, PCK1, ABL1, RHPN2, FERMT2, YME1L1, CCDC70, CRK, AKR7A3, SHOC2, PSMG4, RABEP1, MANEA, CGGBP1, PHF20, COX7A2, GGH, PTGFRN, FASTKD1, BNC1, ARHGEF10, MRPL42, TMEM217, CYP51A1, SNRPC, PLRG1, NKAP, STRAP, CERS2, CNEP1R1, PKP2, TRMT10C, ARID1A, POC1B, BIRC7, GPX8, ARHGEF2, RPS28, SELENOK, ZNF350, UBLCP1, SRXN1, SDHAF3, SESN2, ANGPT1, SYNE2, AKR1C3, S1PR3, LAMTOR5, S100A14, EIF2AK4, NEMF, PEX7, SUPT4H1, LAMA1, ASB3, MRPS17, RNF113A, NMD3, BRWD3, CAB39L, HNRNPH3, USP47, ICE2, RIOK2, RPL3, PARG, FDX2, PXMP2, FKBP14, RABAC1, HMGN1, GANAB, SULT6B1, RPIA, UBE2V2, THOC7, DDX52, PIPOX, SPATA7, PDCD4, SGCE, NDUFA12, LIPI, PPA2, RNF7, WDR3, PRPF38A, GNPDA1, USP15, RND1, RGN, BOD1L1, NRDC, MTRF1, RPS23, TMEM39A, MNAT1, PLIN2, APOC4, ESAM, IL33R, RNF145, MDP1, ORC2, ZC3H14, PTPN3, LAS1L, AP2A1, DCAF6, KIFC2, MSRB3, TMEM97, GPR21, ZNF567, H2BC5, AKAP13, PLEKHB2, LEAP2, PON3, RIT1, TGFBR3, RAB40B, OTUD4, PYROXD1, CCL25, WBP1, SCN3A, AP4S1, ITCH, SORD, NFE2L2, ENY2, NAA25, ADAD1, ACLY, ARHGEF9, EIF2AK3, FH, PARD3, CGRRF1, MSGN1, DHX36, CHMP2B, ATP13A3, EFNA1, GNMT, HHEX, ADAM32, NUDT21, TTC13, CPPED1, CSNK2A1, RBM17, STON2, STYXL1, EP400, LMO4, CCNH, FBXO11, VCL, OSBPL3, LAMA3, NME9, TMEM200C, HSPA14, LSM12, ABL2, NMNAT1, FAM120A, KMT5B, PCM1, IMMP2L, SARAF, DONSON, COPS6, ZDHHC3, LRRFIP2, SLIRP, ACP3, SEC31A, WDR43, PFKFB2, TGS1, R3HDM2, XPO1, ANKRD28, FBXO47, AMFR, LUC7L3, SNRPA, CCAR1, KLF6, BMP2, SUGT1, CYP26A1, IFT20, EMC6, ETFRF1, ARL6IP5, SYAP1, MTR, CCDC91, MRPS18B, ATP5F1E, SLC7A6OS, GRAMD1C, ADORA3, NRP1, USP48, SSB, BORA, ARL13B, NOL11, CALM1, MGST3, EXT1, CEP120, GLO1, NUCB2, KLHL23, BLTP3B, KRTCAP2, AGTR1, APLNR, ADD3, IFNAR2, ALKBH7, GZF1, MRC2, NID2, ARL3, PHF11, MYCBPAP, ADCY8, EBP, TTLL6, ALKBH8, DLL4, PDPK1, CHD1, TMEM87A, GMCL1, APC, FGB, CADM1, PCMT1, PLPP1, PSPH, RPS24, MAP3K1, VPS26C, STXBP3, DHX57, ADSS2, CYCS, UQCC2, ZNF777, MIER1, EWSR1, SLC27A2, SPATS2L, JUN, LPL, ARSI, SNX13, POP4, LRIF1, CYP27A1, YBX1, CWH43, WDR82, ZNF318, APEX1, PTP4A2, TMEM59, NAT1, GAB1, ZNF274, VRK3, BBX, AP1S3, RRN3, FER, OSGEPL1, DUSP3, ULBP3, ZFAND3, YTHDF2, UBN2, CCNC, ACTB, NDST1, LRP5, NIT2, PAIP1, ASIC2, ERGIC2, HUWE1, SLC22A2, FERD3L, ALMS1, SLCO2A1, USP4, GGNBP2, RAD23B, TMEM9, TMX4, NID1, UBE2Z, HERC4, SV2B, CCNT2, CLHC1, ARL5B, TMSB4X, APH1A, NUDT12, HMGB1, GPC4, AHR, PRDX4, ANGPTL3, PLOD2, NACA, NANOG, TOX4, MT-CYB, FGA, LRRC40, OTUD1, FGF8, WWP1, C4A, DDX46, MECOM, OAZ2, SMS, DNAAF10, ENTPD4, UBR1, PGM3, CCT4, DUSP12, ZBTB8A, MTIF2, PAIP2, MYCBP2, CD302, CYP3A4, EGFL8, DBI, RBM20, FEZ2, ACTL6A, TLE3, CNR1, RASA1, C1GALT1C1, UFL1, BRWD1, SKAP2, VBP1, DARS1, DYNC1I2, RNF13, TIMM8B, KMT5A, LACTB2, ADD1, SLC16A7, ZFAND2A, ATP6AP2, TPMT, AP1S1, RPS27A, FKBP3, ACP5, COMMD6, CTCF, TMEM106C, TTC27, ARHGAP42, ACTA2, ADGRG1, BCAR3, FBXL3, PIGK, MTCH2, TMC8, COG8, RBM45, GET1, KCTD8, CHCHD2, STN1, HSBP1, TMSB10, AP1B1, FAM204A, CNPY4, SLC19A3, NUP88, ST6GALNAC6, CFAP36, SREBF2, GRB14, CHIC2, PGM2, FBXO9, PIP, SNRPE, AHCYL2, KNG1, IL6R, SNX9, LSM2, MFF, SPCS2, RPS3, FKBP11, ADORA2B, RBM22, HDDC2, RIOK3, BCAS2, HABP4, HNRNPA1, KDM6A, COX16, SCN9A, SUPT20H, FBXW11, SBDS, LEPROTL1, ZNF830, RPL27, C5, UBA52, EDEM3, ABR, RNF14, ESD, IFRD1, RAB3IP, EDEM1, LSM6, CHCHD1, PTGES3, CLTA, CHMP4B, TSLIG1, PARP11, FIP1L1, SNX25, CHCHD4, MYNN, NPEPPS, CREBBP, SGO2, CTNND1, CILK1, CASP8, NELFA, EIF4A2, KIAA2013, ECI2, LAMB1, ACTG1, SUMO2, HEXD, TPK1, TAMALIN, TMEM126B, MAP1LC3B, DERL2, FGFR1OP2, CCDC50, SRSF6, NOP58, PDSS1, CBX5, ERI1, TMCO1, TRIM44, SYCE3, TSPYL4, HAO2, SH3RF1, ZNF180, F5, DRAM2, KLHL36, SCYL2, NUDT4, ACOT9, SHC1, ZBTB6, PFN2, GLIPR2, ABHD10, TGIF1, HDGFL2, CCDC141, CFAP73, MORF4L2, PLSCR4, GPRC5A, DUSP4, AKAP9, PTK2B, FABP4, GRK3, DSCC1, LRRFIP1, MAB21L1, RELCH, MED17, LALBA, SLC2A1, CHTF8, CALML4, PRMT9, RBM15B, SCAMP2, TCF12, TARDBP, RPP30, ACHE, DUSP6, AUH, EIF5A, AARS1, ELMOD2, BHLHE41, LNPK, SLC22A15, CTSS, RPL7, RPS17, ARSL, FRA10AC1, ZCRB1, RWDD4, BIVM, TARBP2, ZFAND1, SDC4, F11R, ATG4C, MFN1, MEAF6, CNN3, ZBTB21, EOGT, WDR33, ENPP1, ADCY6, CACNA1D, MRPL19, ZMYND8, RECQL, QTRT1, SCN8A, PNISR, ANKRD1, RPL14, FBXO16, SLC39A8, UBAC2, IAPP, SCFD2, RPL23A, PTPN2, KDELR1, LAMTOR1, JCHAIN, DCN, PIGS, SWAP70, UAP1, SETMAR, SGPP1, PSMD12, WAC, MRPL33, ATG12, SPART, DIPK1A, ERCC8, SOX18, EBNA1BP2, JKAMP, ZFX, DHX40, VPS13B, MAGOH, CCDC82, THUMPD3, WBP4, NBN, RHOU, N4BP2L2, PDGFRA, ASCC2, CHCHD7, MED14, SLF2, MORC4, LPAR6, RFX7, EDNRA, TOMM7, CD99, SLC35B2, P4HA1, USP53, TACC3, NOL8, ADCY3, SNX18, FMR1, PHF6, RPAP3, MPHOSPH10, NEK5, MSANTD2, SSR3, RPL35A, ATP5MC2, TMTC4, TENT5A, MRPL1, TMBIM4, GCFC2, SCD5, COX20, TMEM14C, TIMCC, CLTRN, CDC123, TBPL1, PELI1, GKAP1, PFN1, PSMB2, AGA, SNX27, DEFB124, MSRB2, MCF2L, CRIP1, PRG4, ACYP1, ETFDH, FRG1, ADH5, AAMP, COQ10B, TRIM32, GNPNAT1, CD4, DDX31, RPS12, CDC50A, ST3GAL2, PDIA6, ARV1, HDAC2, FBXO4, EFCAB7, KBTBD4, TBCA, ATP5ME, PRKD2, ITIH2, SLC16A1, APOB, CHKB, RAB8B, PITPNB, THEM6, TCEAL8, GARIN2, PNRC1, VRK1, MLC1, DHCR24, TM6SF1, COPS7B, OR10K1, FTO, CELF4, TMEM219, GPR37, PCF11, TCAIM, ACTN2, PLN, KXD1, AMDHD1, FLOT1, ZBTB35, RNF121, CHDH

Column: 40104_2019_404_MOESM1_ESM.xlsx-Differentially_expressed_genes-Unnamed_10
Genes (792): LIF, NABP2, PPIF, FAM131A, GH1, ADK, NUDT18, STON1, AP1G1, SOX13, CEMIP, MRPL38, CBX2, DAGLA, GALNT2, SLC12A3, ZNF319, OR6C76, AP1S1, FBP2, NPR3, MTHFD1L, TLE2, RAB20, NCAN, SGCA, GTSE1, RALGAPA2, CEP76, CNP, MRPL4, SDK1, HDGFL2, CEP250, STX11, KLHL32, ARIH2, ZNF786, TSSK4, TTPAL, GPRC5C, VIM, INHBB, ACP4, EMC1, TFE3, AARS1, DCST2, TSPEAR, WDR3, ZPLD1, TRIM65, TMEM82, FOXB1, UBIAD1, ASIC1, RBM4, TBC1D19, EAPP, GPR176, CALCA, CA8, LPIN1, DMPK, NDST1, ADD3, TLCD3B, ELN, CAPN5, DDX19B, FAM168A, OBSL1, MBD3, TLN2, POLRMT, FAM163A, ADRA1A, RAB27A, RCCD1, ACTG1, PLEKHA7, MIB1, DLL3, PTDSS2, CEMIP2, TRIM62, GPR39, PROK2, CPSF4, OAF, PAPPA, L3MBTL2, ZNF526, SIPA1, PDGFRB, CNR2, ATG7, PDK2, TP53INP1, SH3BP5, LETMD1, FOXA2, MXD1, ARHGEF9, SLC44A2, DEFB1, ADPRS, ACTG2, SYNC, DOCK3, ADARB2, PIKFYVE, ACP2, PPRC1, RPS3, NEUROG2, DLC1, VPS37D, TOE1, ASB16, NAA11, NCOA2, EIF1, GUCA2A, NPBWR1, PFKL, ITGA10, TSEN2, GLB1L3, JAML, CHI3L1, ADAMTS9, PLOD3, GPAA1, TSSK1B, TNIK, TINAG, SBK2, ADH5, EXOC3L1, GYG1, UCP3, CLDN8, HDAC3, ORC2, SOX14, RAPGEF3, CERS4, DEDD2, SOX17, KDM2B, IPO13, ANXA11, OR2T33, HSD11B2, ABTB1, ACAA1, MUC1, OLFML2B, ABHD16A, KIRREL3, SDSL, KCTD4, RHOT2, POMT1, COG2, ADCY7, NUP160, GFI1B, EGLN2, ZNF565, GRHL1, KDM5A, CDK17, ACCS, TCN2, FANCE, TMEM18, SHISA3, TRIM54, ALS2CL, BTNL9, ZNF81, MYO1E, LPCAT4, PIH1D1, NIP7, ARL10, MCTP1, NEU4, MAU2, MFAP3, CDK5R1, SLC12A9, DDX46, ADPRH, TNPO3, INPP5K, TSC22D4, ADD1, IFT122, SEMA4C, FBXW2, HHIPL1, PHYHIP, ZBTB32, ARRB1, RAB9B, SLC37A2, REN, TNFRSF12A, PRRT1, OR52E6, FBXO45, HOOK2, FOXN1, CPEB3, TRIM24, ARHGDIB, DEFB103B, VPS26B, CUL1, PARD3B, AP1M2, PADI4, WARS1, AKT2, GSDMA, NXF3, INA, SLC2A1, C1QTNF3, PSEN2, KIF13B, RGR, PDK4, MTFR2, FLOT1, CLIP4, PTP4A3, LRRC38, ELF4, CSNK1G2, PSMB11, TNRC6A, MGA, NUS1, ACADVL, DIP2A, MCF2, EVC2, ADORA2B, MBTPS1, FGF13, PLD4, DNMT3A, CSPG4, CD300LG, HCRTR1, TPGS1, CRMP1, PGLYRP1, VAT1L, KIR3DL2, EBI3, ADRA2B, LSM7, CCNP, SLC25A31, GNG7, MBOAT7, PSMD4, MCCD1, SLC2A10, PMM1, DND1, BTD, COMMD5, ARNT, ZBTB45, SETD3, TKTL1, GGT5, MYOCD, CHAD, CHRAC1, PLLP, IDUA, SLC26A3, CPXM2, ENG, CYGB, PLAUR, VPS37C, DOLK, RENBP, ARHGAP18, SVEP1, BTBD10, DST, TMEM184B, NUP43, ATOSB, EML3, SMAGP, PACSIN2, CALM3, BMPR1B, C2CD4D, GTPBP4, PDE4DIP, RIPK3, CEP95, CNOT1, FAM91A1, GLRA2, CPTP, ZCCHC8, NCOR1, UCN, UNC45A, ANKRD28, CCP110, PLA2G4D, SPAG4, INO80, ADORA1, ZER1, ATG4B, ACADS, SOD3, CSF1, KRTAP9-1, GDI1, BPIFB2, PDYN, SATB2, GNB1, TMEM187, NKX2-3, TTC9B, PLIN2, CYP27B1, PPP1R11, RNPEPL1, FTMT, TRIM36, WNT10B, STIMATE, CBLC, KIF18B, BTBD8, KIF27, MED12, TSG101, ABI3, MMRN2, DEPTOR, STXBP1, METRN, STK33, LDOC1, SLC15A4, PNCK, CNTNAP3, SYN2, HOXB7, CLDN3, IGFALS, ACTL6A, FOXE1, ADCY5, KANSL2, NPBWR2, TMEM247, KLHL9, KLHL30, ZFAT, KLHL3, RAB11FIP3, ACO1, OPRM1, PUS3, BNIPL, ANKRD11, RP1, ASAP3, CCDC51, ELF3, PKP1, PRF1, POMK, CRISPLD2, EVI5L, OR2Z1, PCDHA4, PYGO2, HS6ST1, GSE1, FABP3, SNAI1, SLC28A1, SLC11A2, EEFSEC, TMEM43, GHRHR, FLNB, MTMR14, JDP2, MERTK, ITGB4, CAMK2D, POU2F3, HCN1, PDZRN3, FEM1B, ADAMTS4, RSPH14, ACE, PTAFR, AKAP13, MIOX, STK11IP, SLC16A3, TMEM132C, TARBP2, HOXB9, AP1G2, CPLX2, AGFG2, ADAM8, ACVR2A, OR2AG2, OR5L2, FRS3, KLF14, DPH5, CEL, WDR64, REEP2, HGSNAT, CDA, HTR1F, OR5AS1, PLCD3, NEURL4, PIGT, EMC10, BMP7, MAP3K3, SCPEP1, MAP2K4, CAMSAP1, INTS5, NELFB, ACTL7B, MYO6, TAPBPL, RHPN2, NPM3, BMPER, CENPE, PLA2G15, ATP6V0D2, NRXN1, FAM32A, ENTPD6, OR2D2, ADORA2A, USP49, RORC, TNFAIP2, MTIF3, MAPK8IP1, MAGI3, ARHGAP22, CASR, BARHL2, FHL2, POU4F3, SNX30, TACC3, TBXA2R, IL6, TTC7B, H2BC5, IL17RC, HCAR3, PLSCR3, ARF3, MLX, CLDN4, RAPGEF4, P4HA2, TPP1, SPRY4, KATNAL1, PSKH1, ADH1C, TMEM9, TUSC1, HPCAL1, OR6Y1, TSPAN33, ADRB1, ADM, NTN1, JOSD1, PURB, SLC22A4, ADCY6, LMCD1, TMEM74, RNF144A, TMEM131L, TNFSF8, PBX1, SCYL3, TBCK, CNTN5, NCEH1, ASB13, GNAT2, TUBD1, ACRV1, IHH, JMJD8, SLC25A26, GFRA4, LPP, PAQR7, ZNFX1, WLS, IER5, TMEM117, ACSS2, TRMT2A, MRPS6, FAM3A, RAF1, HDGFL1, EMX2, MAP3K12, CYB5D2, DYRK1B, CCDC78, OFD1, SLC38A11, SH3GLB2, SLC25A39, UNC13D, TRMT1L, WASF3, FCHSD1, IL32, KRT71, RELL1, PAN2, CTBP1, CDH11, APOBR, THUMPD2, SMTNL1, MAG, SLC25A28, SIX2, SLC17A6, TERT, ADD2, PRKX, TRIM41, PGD, ZNF384, DLGAP5, ZNF407, TUBG1, PIGV, TBC1D5, CCDC85A, LRRN4, WDFY4, TROAP, DUOXA1, CA5B, PABPC5, JUN, ANK1, KRT80, BAG6, TMEM175, EGFL8, HPS3, ATG2A, TTF2, CMPK2, SHKBP1, MYH7, GLI3, MYBPC3, SEPHS1, VEGFD, RAE1, VPS13D, CIB2, MTCL2, HDAC5, PSMF1, ACP5, CNST, BAD, SVOPL, SLC68A1, FGF4, ZSWIM5, TRIM67, AP2A1, ACACA, CLN3, DAPK3, FOXM1, MAP3K4, MED24, SLC9A7, LENG8, MAP3K8, MMEL1, GABRE, ARRDC2, NALCN, SCN8A, HPS4, GPR50, HSD17B1, GLCCI1, SPIB, PACC1, RASAL3, NAT1, MAP3K11, ATP6V0E2, SV2B, NLRP5, PRRC2A, DDI2, ACOT7, CTSB, MSL2, SEMA4F, DUSP15, NRBP2, NUMA1, PARK7, NPB, TRIM29, ZYG11A, CDK10, CDC42SE1, RECQL5, BAP1, PARP1, MAPK15, ACKR5, XPNPEP2, TBC1D14, FAM20A, SCAMP5, C1QTNF5, SHOC2, LDB3, FHL1, SYNJ2, SLC45A4, SORCS3, EIF4E1B, AP2A2, BEST4, NOP53, PLEKHO2, M6PR, MAPK3, DAAM2, ZBTB7C, KCTD12, FOXC2, CCR4, NCAPD3, ABO, CEP162, LYZL6, KLC4, ZNF205, ERGIC3, CILP2, SMPD3, NCOA3, TUBB1, AGPAT3, GALNT10, SMN1, PXMP4, SPOCK2, GK2, CLPTM1L, FGFRL1, TSPYL2, LCTL, MARF1, OBSCN, AMT, DCAF11, GNG13, RGS17, HEXA, INO80D, ADORA3, KIF12, SAMHD1, SYN3, MAP1S, TBX5, RHOBTB2, SIK1, ERH, PYCR2, CLSTN1, ACR, PHKG2, CDNF, ABCB7, KIF22, SORBS3, CCDC106, TTI1, PAQR6, LRP5, APH1B, URM1, EHD1, PITPNM1, RHBDF1, SKIL, ZBTB37, SFTA2, FBRS, ANO1, ARHGEF11, MAST1, LRRC24, PTGER1, GPR84, ZNF134, TSKS, WDR6, RALGDS, SCG5, GOLGA7B, LENG9, PTK2, CNTRL, SS18, REST, AP1B1, ABI1, ASIC2, FLNA, RALGAPA1, BCL6B, PKDCC, CTSF, FOXN4, LRRC66, SRF, ZNF276, USP22, TMPRSS4, TAF3, KHNYN, FAT4, PRDM6, GADL1, FAT1, SMG9, LMF2, CFAP92, TMCC2, KCNRG, MCM3AP, NUSAP1, IMPA1, IRAK3, CPSF1, SSTR5

Column: 40104_2019_Article_404.nxml--Symbol
Caption: the marked negative effect on various individual genes associated with glycolysis and gluconeogenesis (Table **3**)  Differentially expressed genes (P-value < 0.01 and fold-change ≥ or ≤ 1.5) associated with glycolysis and gluconeogenesis in liver tissue harvested 10 days prior to parturition from Holstein cows with (KET) or without (OVE) clinical ketosis during the first week postpartum. Both groups of cows were fed a diet containing 1.54 Mcal/kg of dry matter and 15.0% crude protein from − 21 days prepartum to calving, and a common lactation diet containing 1.75 Mcal/kg of dry matter and 17.5% crude proteinFBP2PDK4PDK2PFKLPFKFB2PCCAPDHBPCK1
Genes (8): PCK1, PDK2, PDK4, PCCA, PFKL, PDHB, PFKFB2, FBP2
